Gene lists read by software from the paper's tables and supplementary files (Rummagene). Names were converted to human gene symbols, whatever the organism studied; row order is not kept.

Genes (6): DRD2, ANKK1, CHRM2, DRD1, TPH2, DDC
Column: v1.xml-TABLE_1-Gene

Paper: PMC6035731
